Paper: PMC3673625
Gene lists read by software from the paper's tables and supplementary files (Rummagene). Names were converted to human gene symbols, whatever the organism studied; row order is not kept.

Column: evt058.nxml--Gene; evt058.pdf-3-Gene
Caption: (nonsynonymous and RNA genes mutations) had comparable functionality values with those of disease-causing mutations (**tables 1**)  Summary of Nonsynonymous RNMs Events Having Functional PotentialaND1ND2COX2ATP6ND3ND4ND5CYTB
Genes (8): MT-ATP6, MT-CO2, MT-CYB, MT-ND1, MT-ND2, MT-ND3, MT-ND4, MT-ND5

Column: supp_evt058_Levin_et_al_2012_Table_S5.xlsx-Non-synonymous-Locus; supp_evt058_Levin_et_al_2012_Table_S5.xlsx-synonymous-Locus; supp_evt058_Levin_et_al_2012_Table_S5.xlsx-synonymous-Locus_1; supp_evt058_Levin_et_al_2012_Table_S5.xlsx-synonymous-Locus_2; supp_evt058_Levin_et_al_2012_Table_S5.xlsx-Non-synonymous_MutPred_PANTHER-Locus
Caption: Supplementary Data
Genes (10): C2, MT-ATP6, MT-ATP8, MT-ND1, MT-ND2, MT-ND3, MT-ND4, MT-ND4L, MT-ND5, MT-ND6

Column: supp_evt058_Levin_et_al_2012_Table_S5.xlsx-Non-synonymous-Locus_1
Caption: Supplementary Data
Genes (8): C2, MT-ATP6, MT-ND1, MT-ND2, MT-ND3, MT-ND4, MT-ND5, MT-ND6

Column: supp_evt058_Levin_et_al_2012_Table_S5.xlsx-Non-synonymous-Locus_2
Caption: Supplementary Data
Genes (7): C2, MT-ATP6, MT-ND1, MT-ND2, MT-ND3, MT-ND4, MT-ND5

Column: supp_evt058_Levin_et_al_2012_Table_S5.xlsx-Non-synonymous-Locus_3
Caption: Supplementary Data
Genes (6): C2, MT-ND1, MT-ND2, MT-ND3, MT-ND4, MT-ND5

Column: supp_evt058_Levin_et_al_2012_Table_S5.xlsx-Non-synonymous-Locus_4
Caption: Supplementary Data
Genes (5): MT-ND1, MT-ND2, MT-ND3, MT-ND4, MT-ND5

Column: supp_evt058_Levin_et_al_2012_Table_S5.xlsx-synonymous-Locus_3
Caption: Supplementary Data
Genes (7): C2, MT-ATP8, MT-ND1, MT-ND2, MT-ND4, MT-ND5, MT-ND6

Column: supp_evt058_Levin_et_al_2012_Table_S5.xlsx-synonymous-Locus_4
Caption: Supplementary Data
Genes (6): C2, MT-ND1, MT-ND2, MT-ND4, MT-ND5, MT-ND6

Column: supp_evt058_Levin_et_al_2012_Supplementary_Tables_2_4_6_7_REV.docx-1-Gene
Caption: Supplementary Data
Genes (12): MT-ATP6, MT-CO1, MT-CO2, MT-CO3, MT-CYB, MT-ND1, MT-ND2, MT-ND3, MT-ND4, MT-ND4L, MT-ND5, MT-ND6

Column: supp_evt058_Levin_et_al_2012_Supplementary_Tables_2_4_6_7_REV.docx-6-Gene
Caption: Supplementary Data
Genes (10): MT-ATP6, MT-CO1, MT-CO3, MT-CYB, MT-ND1, MT-ND2, MT-ND3, MT-ND4, MT-ND5, MT-ND6
